Paper: PMC10075172
Source: Rummagene, which extracts columns of genes from supplementary tables. Genes are given as human symbols even where the study used another organism, and not in the table's order.

Column: 10528_2023_10373_MOESM1_ESM.docx-0-GeneSymbol
Caption: Supplementary file1 (DOCX 283 kb)
Genes (369): SCYL1 RPS15A DDIT3 MKI67 FASN SMARCA4 RMI2 HNF4G PPP2R5C RNF126 APH1B C11orf58 BCL2L1 LINGO1 HNRNPM IFITM1 ZNHIT6 KCNMB2 OR11G2 FMNL3 NUP210 TBC1D10A STON2 ATP11A USP36 SLC38A1 RAC1 KREMEN1 FBXL12 UCP2 MYL12A MPDZ TXLNA GABRA6 SYTL2 POLR3D ADH1B RRAGC MSRB1 OR11L1 AMOTL2 SETD6 PIWIL3 TRPC4AP RAP1GDS1 NR1I3 BLOC1S6 EPN2 NECTIN1 TIAM2 SIK1 POLRMT PATL1 MRPL33 UGT2A1 TEC CYS1 PTGFRN PPFIA1 SOCS7 OR7A5 STXBP2 PRXL2B FBXW7 ORMDL3 CYBA TAS2R4 SAMM50 CRTC1 MAPK4 HS3ST5 NDUFV3 SPRYD3 NAA25 ANAPC5 BPHL MAP3K14 CAPZB BMF AP2A2 PLAU ABHD5 H2AC14 GSTM4 KNL1 TKTL2 GADD45B HIP1R SCN5A AGRN ASS1 CLPX KCNG2 DDX56 SLCO3A1 ATP6V0A1 TCEA1 SEMA4A UBAC2 PSIP1 FXR1 OXA1L SEPTIN1 PIGQ BAIAP2L1 USE1 MCAM HELZ2 TNFRSF11B SYT10 PLEKHO1 PRKCD OR51A7 EPHB1 E2F1 POP5 CHAMP1 CCNF CHMP4C SNX9 SPTBN1 MERTK POGLUT1 STRA6 CD14 CASP6 SEPTIN8 ANXA7 POLR2D F8 PRKACG FZR1 RPS9 TRDN SIAH2 TRABD SEPTIN9 CCR1 FGFR2 CCKAR YAP1 ITM2C ERC1 RPS20 NR4A1 STK25 DGCR8 RAPGEF3 TRIM22 CYP1A1 PNMA1 LDLRAP1 ALDH3A2 ATRIP HP1BP3 ZDHHC20 SYNE2 HSPA2 DEGS1 GFM1 SLC15A4 B3GNT2 DNAJC10 VCAM1 VPS54 TCAF1 TMED2 CENPB NEURL1 PAG1 CENPM CYP4V2 DNAJC21 EEA1 OR2B6 PRKAG2 OR4X2 ABCC1 TAF4 APLP1 UBE2L6 OR5W2 SMARCC1 MMP10 IL17C EEF1A2 GRK3 ZBTB7A WNT9B IL1RAP CEP72 KLHL22 SLC4A7 NCKAP1 INHBC PIM1 MGST1 PPP3CC RBCK1 COL22A1 ASB4 IL18BP AXIN2 CNOT10 NPR3 CD58 GSTA1 NOSTRIN CAV1 ARF6 FGFR4 PPARD CHST1 CDK6 SPG11 CNTN6 MGMT CLCA4 SMG9 PSMD4 AIM2 LPIN1 SYNE1 TARS3 C2 NFATC3 RAB39A SNX27 MRPS5 ATR STEAP3 SSBP3 KRT16 RHOG ICE1 STN1 ATIC GRAP SLC35E1 EIF4G3 GAPDH CNP SPRYD7 OR5H14 TDRD1 ATP2B2 GRM1 STRBP GSTM5 PYCR1 UNC93B1 ASB15 BCOR MUC13 TERT IDH3B RPS3 TAF1L GM2A REL ADD2 ENPEP VHL SPSB2 SACK1D ZC3H12A DYNLL2 YOD1 ARFGAP2 NRTN MAP3K2 ICA1 BNIP3L NHP2 B3GLCT USP10 ADAMTS7 MYO10 FABP5 CHRNA7 HMCES NR1D2 ARL14EP CD36 IGF2BP2 NAT14 RASA3 CEP43 GNG12 REST POLR1E NCR1 VAT1 CCL28 ATP4B MAP2K4 CAMK2B MLXIPL ECPAS NAMPT BARD1 APLNR OR4K2 DIAPH1 ZPR1 RALA TLE5 PRKAB2 CBX7 ANO10 WDR82 TAF7 USP14 PHC2 CYSLTR2 IRAK2 SORBS2 CDK12 AP3B1 MYH7B PAPPA2 TNRC6C ARHGAP9 LIG3 PTBP1 CA2 PPP1R8 ASB5 ATG7 PUM2 ALCAM CADM3 COIL RPS5 FCGR2A OR51T1 KCNB2 IL27RA SLC19A1 SIN3A RIOX2 ZFYVE28 ETS1 CLIC1 TH ANXA4 E2F3 MYL5 H3C1 COG7 TMEM18 CD81 SKP1 CD200 ATP8B2 POLR3E SCNN1A MED6 UNKL HTATIP2 CASP9 VPS37C CDH12 TRPC1 KCNIP3 LIPE CHPF2 TOP2B EPHA4

Column: 10528_2023_10373_MOESM1_ESM.docx-1-Symbol
Caption: Supplementary file1 (DOCX 283 kb)
Genes (79): SPC24 ESPL1 MROH1 DIAPH2 CENPF CLASP1 KIF2B PDS5B ZW10 CENPW CLPTM1 CENPM RAD21 NHEJ1 CENPH SGO2 NUP160 BUB1 NUP107 ZNF10 CLASP2 CENPA CGAS RCC2 CKAP5 AOPEP AHCTF1 STAG2 CENPU BUB1B MACO1 KIF2A RPS27 MAD2L1 THBS2 RANBP2 DSN1 SPDL1 KIF2C NUF2 NUP85 PAFAH1B1 GPR108 NUP43 CDCA8 NDEL1 PMF1 PDS5A ZWINT CUEDC2 NUP133 CENPC INCENP SKA1 SP140L CLIP1 HIKESHI SEH1L ESAM WAPL NUDC NUP37 BUB3 SPC25 CENPE CDC20 GCKR SGO1 TAOK1 CENPI KNL1 RANGAP1 STAG1 KAT6B HENMT1 BIRC5 MAD1L1 MXI1 CENPS

Column: 10528_2023_10373_MOESM1_ESM.docx-2-Symbol
Caption: Supplementary file1 (DOCX 283 kb)
Genes (60): TRIM21 FBXW12 UBR2 RNF144B MYLIP UEVLD RNF213 RBBP6 FBXO32 CCNF FBXL3 FBXL7 FBXL16 FBXL4 WSB1 SMURF2 FBXO7 FBXL20 ZNRF1 RBCK1 UBE2A ZNRF2 HERC5 FZD9 LONRF1 FBXL5 FBXW10 MIB2 FBXO41 TRIM36 SIAH2 TRIM69 FBXO27 FBXW9 RLIM IREB2 RNF114 FBXO9 USP32 FBXW8 UNKL RNF19B FBXO10 RNF217 FBXO4 FBXO30 LMO7 FBXL12 FBXL22 CITED2 FBXO21 SIAH1 HERC6 FBXO17 RNF19A FBXW4 FBXO22 FBXO40 SPSB1 FBXL14
